Paper: PMC7653953
Source: Rummagene, which extracts columns of genes from supplementary tables. Genes are given as human symbols even where the study used another organism, and not in the table's order.

Column: 41598_2020_74580_MOESM2_ESM.xlsx-S_Table_2-Unnamed_1
Caption: obtaining signed informed consent from all patients in accordance with ethical guidelines (Additional File **1**)  Supplementary file2
Genes (602): ABCA2 ABCA3 ABCB10 ABCB8 ABCG2 ABL2 ACADM ACAN ACAP1 ACCS ACO2 ACVR1B ADAM12 ADAMTSL3 ADCY3 ADGRB2 ADGRL2 ADNP ADNP2 ADRA1A AGAP2 AGTR1 AGTR2 AHCYL1 AKAP6 AKAP9 AKT1 ALK ALMS1 ALS2CL ALX1 ALX3 AMFR AMPD2 APC APC2 APEX1 AR ARAP3 ARFGEF2 ARFIP1 ARHGAP25 ARHGAP35 ARHGEF12 ARHGEF4 ARID1A ARIH1 ARPC4 ARRB1 ASL ASXL2 ATM ATN1 ATP5PD ATP8B1 ATP8B4 ATR AVEN BARD1 BCL11A BGN BMPR2 BNC1 BRAF BRCA1 BRCA2 BRIP1 BSN CACNA1F CACNA1H CASP8 CATSPERB CBFB CCAR2 CCDC18 CCDC73 CCDC85A CCND1 CCNY CDC123 CDC20 CDH1 CDH10 CDH11 CDH20 CDK12 CDK15 CDK5 CDK5R1 CDKN1A CDKN2A CELSR1 CENPE CEP126 CEP152 CEP68 CFP CHD5 CHEK2 CHGB CHRAC1 CHRNA9 CHST7 CIC CLCN3 CLTC CNGA2 CNGB1 CNNM4 CNTN3 CNTN6 CNTNAP1 COL11A1 COL18A1 COL19A1 COL7A1 COX7B2 CPA3 CPAMD8 CPAP CPB1 CPB2 CPLANE1 CPSF3 CREBBP CRMP1 CROCC CSF1 CSF1R CSMD1 CSNK1D CSPP1 CTIF CTLA4 CTNNA1 CTNNB1 CTNND1 CUBN CXCL8 CYB5R4 CYP1A1 CYP2C19 CYP2D6 DBN1 DCAF6 DCUN1D3 DDX10 DDX11 DESI2 DHDDS DIP2C DIRAS3 DLG5 DLL4 DMD DNAH17 DNAH3 DNAH9 DNAJC24 DNASE1L3 DPAGT1 DPEP3 DPM1 DPP10 DPY30 DPYD DR1 DUSP1 DYNC2H1 DYSF EBAG9 ECT2 EEF1G EFHC2 EFNB1 EGFL6 EGFR EHMT1 EIF3E EIF3M ELP4 EP300 EP400 EPG5 EPHA10 EPHA8 EPHB1 EPS8L3 ERBB2 ERBB3 ERBB4 ERCC3 ERG28 ESR1 ESR2 ETV6 EXOC2 EXOC3L1 EXOC6B EXOSC3 FAM107B FAM171B FANCA FANCM FBXO32 FBXO41 FBXW7 FCRL5 FGFR1 FGFR2 FGFR3 FLNA FLNB FLNC FMN1 FN1 FOXI1 FREM1 FRS2 FSCB FURIN G3BP2 GAB1 GALNT5 GALNTL6 GATA3 GEN1 GGA1 GLI1 GNAQ GOLGB1 GOLIM4 GPNMB GPR84 GREM1 GRIN2D GRM1 GSN GSTM1 GSTM2 GSTM3 GSTM4 GSTM5 GTF3C3 GTSF1 GUCY1A1 GUCY1A2 GUK1 HAP1 HAS1 HAS2 HAUS3 HCAR1 HDAC1 HDAC3 HDAC4 HDLBP HECTD1 HECW1 HIC1 HNF1A HNRNPA1 HOXA3 HRAS HSPG2 HUWE1 HYAL1 HYAL2 HYAL3 HYAL4 ICAM5 IL1B IL6R INHBE IPO7 IRAK2 IRAK3 IRAK4 IRF8 ITCH ITGA1 ITGA6 ITGA9 ITPR1 ITPR3 JAG2 JAK1 JAK2 JAK3 JMJD1C JUP KAT5 KAT6B KCNC1 KCNC2 KCNC3 KCNC4 KCNG4 KCNIP3 KDM5B KDM6A KIF14 KIF1C KIT KNL1 KPNA5 KRAS KRT72 KRTAP2-1 KTN1 LAMA1 LAMA4 LAMB4 LATS1 LDHA LHCGR LPP LRBA LRP1 LRRC7 LRRFIP1 LRRIQ1 LSAMP LSP1 LUC7L2 LYST MACF1 MAD2L1 MAG MAGEE1 MAGEH1 MAMDC4 MAN1A1 MAP1A MAP2K4 MAP3K1 MAP3K11 MAP3K14 MAP3K6 MAP3K8 MAP7D1 MAPK8 MAPK8IP3 MAPKBP1 MC3R MCTP2 MEF2C MET MGARP MGAT4C MICAL1 MIMS1 MIS12 MLLT6 MRE11 MSH6 MTCL3 MTMR3 MTMR8 MTOR MUC16 MUC17 MYB MYC MYCBP2 MYH1 MYH11 MYH8 MYH9 MYLK4 MYO18B MYO1G MYOD1 NALCN NBN NCKAP1L NCOA1 NCOA2 NCOA6 NEB NEDD1 NEFL NEK2 NF1 NF2 NFIB NFKBIE NID2 NIN NINL NLE1 NLRP8 NME9 NOP9 NOTCH1 NOTCH4 NRAS NRCAM NRG1 NRG2 NRK NTM NTS NUP133 NUP153 NUP214 NUP98 OR2M4 OR4Q3 ORC4 OTOF P3H2 P4HA1 PAFAH1B1 PAGE1 PALB2 PALLD PAQR7 PARD3 PARD6G PARP1 PARP14 PARVA PAX6 PBRM1 PCDH19 PCDHB15 PCM1 PCNT PDCD11 PDGFRB PDK1 PDK4 PER1 PFDN5 PID1 PIK3C2A PIK3C2B PIK3C2G PIK3CA PIK3CB PIK3CG PIK3R1 PIK3R4 PIK3R5 PKDREJ PKHD1 PLCB1 PLCB2 PLCG1 PLD2 PLEKHA8 PNPLA8 PODXL POLQ PPIL3 PPM1E PPM1J PPM1L PPP2R1A PRKAA2 PRKDC PRKG2 PRP4K PRPS1 PRRC2A PTCH1 PTCH2 PTEN PTGES3 PTGFR PTHLH PTN PTPN14 PTPRD PTPRG PTPRJ PUM2 PURG R3HCC1L RAC1 RAD50 RAD51 RAP1GAP RAPH1 RASA1 RASAL2 RASGRF2 RASSF9 RB1 RBM47 RBM48 RBMX2 RCN1 RCN3 RECQL4 RERE RET RFX2 RGL1 RGS20 RGS22 RHOG RIMS2 RNASEH2A RNF213 ROCK1 ROR1 ROS1 RP1L1 RPGRIP1 RPL23A RPL32 RPS6KA4 RPUSD1 RRP9 RUNX1T1 RYR1 RYR3 SATL1 SBNO1 SCG5 SCN3A SCNN1B SEMA5B SENP2 SENP5 SENP6 SEPHS2 SERPINB1 SF3B1 SFI1 SH3RF1 SHE SIK3 SIRT1 SIX4 SKA3 SLC22A9 SLC24A4 SLC35F5 SLC35G2 SLC44A1 SLC67A2 SLC6A15 SLC6A17 SLC6A3 SLC71A1 SLC8A3 SLC9A2 SLC9C1 SMAD4 SMARCA4 SMARCAL1 SMC6 SMG1 SMPDL3A SNX4 SORL1 SOS1 SOS2 SP110 SPAG5 SPAG9 SPAM1 SPEN SPRR2B SPTAN1 SPTBN1 SREBF2 ST13 STARD8 STARD9 STAT1 STAT4 STK11 STK36 SULF2 SUV39H1 SYNE2 SZT2 TACC2 TADA2A TAF1 TANC1 TANK TBC1D4 TCF12 TCF3 TDRD6 TECTA TEK TENT2 TET1 TEX14 TG TGFBI THBS3 THOC5 TIAM1 TIMELESS TLN1

Column: 41598_2020_74580_MOESM2_ESM.xlsx-S_Table_3-Unnamed_1
Caption: obtaining signed informed consent from all patients in accordance with ethical guidelines (Additional File **1**)  Supplementary file2
Genes (1309): AARS2 AARSD1 ABCA2 ABCA3 ABCB10 ABCB8 ABCC10 ABCG2 ABHD16A ABL2 ACAA2 ACACA ACADM ACAN ACCS ACSM3 ACTN4 ACVR1B ACVR2A ADAM12 ADAMTS14 ADAMTSL3 ADAMTSL5 ADAR ADCK2 ADCY10 ADCY3 ADCY4 ADCY9 ADGRB2 ADGRL2 ADNP ADNP2 ADRA1A AGAP2 AGAP3 AGO2 AGTR1 AHCY AHCYL1 AHCYL2 AHNAK AIF1L AIFM2 AK9 AKAP6 AKAP9 AKT1 ALDH16A1 ALK ALMS1 ALOX15B ALOXE3 ALS2CL ALX3 AMER1 AMPD2 ANGPTL5 ANKRD44 ANKRD49 ANKS4B AOC1 AP2S1 AP5B1 APC APC2 APOA5 APPBP2 AQP10 AR ARAF ARFGEF1 ARFGEF2 ARFIP1 ARHGAP11A ARHGAP25 ARHGAP27 ARHGAP35 ARHGAP39 ARHGEF12 ARHGEF4 ARID1A ARIH1 ARMC8 ARPC4 ARPC5 ARRB1 ARRB2 ASB4 ASCC2 ASIC3 ASL ASXL2 ATF6B ATG4D ATM ATN1 ATP1B2 ATP2B2 ATP2B3 ATP5F1B ATP5PD ATP8B1 ATP8B2 ATP8B4 ATR AVEN AVIL AXIN1 BAZ2B BCL11A BCL9L BCS1L BDH2 BEST2 BGN BIRC2 BIRC3 BMP3 BMPR2 BNC1 BRAF BRCA1 BRCA2 BRICD5 BRINP1 BRIP1 BRK1 BRPF1 BSN BTBD6 BUB1 C10orf105 C19orf25 C21orf58 C2CD2L C3 C6orf58 C8orf58 CACNA1F CACNA1H CACNA2D2 CALB1 CALU CAMK1 CAMK2A CAND2 CAPS2 CAPZA1 CARD14 CARM1 CASP8 CATSPERB CATSPERG CBFB CCAR1 CCAR2 CCDC117 CCDC134 CCDC150 CCDC18 CCDC73 CCDC85A CCDC88B CCM2 CCN6 CCNF CCNH CCNY CD164 CD22 CDC123 CDC20 CDC42EP1 CDH1 CDH10 CDH20 CDH23 CDH3 CDK12 CDK15 CDK4 CDK5R1 CDK5RAP2 CDKL2 CDKN1A CDKN2A CDX1 CELA3B CELSR1 CELSR3 CENPE CENPF CEP126 CEP15 CEP152 CEP68 CFP CHD5 CHD8 CHEK2 CHGB CHMP4A CHRAC1 CIC CIDEC CKMT2 CLCN3 CLIC1 CLIP4 CLTC CLUH CMYA5 CNGA2 CNGB1 CNNM4 CNTN3 CNTN6 CNTNAP1 COG7 COL11A1 COL13A1 COL16A1 COL18A1 COL19A1 COL6A6 COL7A1 COL8A2 COPZ1 COX7B2 CPA3 CPAMD8 CPAP CPB2 CPLANE1 CPNE5 CPSF3 CRAMP1 CREB3 CREBBP CRMP1 CROCC CSDE1 CSE1L CSF1R CSMD1 CSPP1 CTDSP2 CTIF CTLA4 CTNNA1 CTNNB1 CTNND1 CTRL CTTNBP2NL CUBN CYB5R4 CYP2C18 CYP2C19 CYP2D6 CYP2D7 CYTH2 DAG1 DAGLA DAZAP1 DCAF10 DCAF6 DCDC1 DCDC2B DCLK2 DCTN2 DCTN5 DCUN1D3 DDIT3 DDX10 DDX11 DENND6B DENR DERL2 DESI1 DESI2 DHDDS DHRS1 DIAPH1 DIP2A DIP2C DIRAS3 DISP2 DLG5 DLL4 DMD DNAH17 DNAH2 DNAH3 DNAH9 DNAI7 DNAJB9 DNAJC24 DNASE1L2 DNASE1L3 DND1 DNER DOCK2 DOCK4 DPEP2NB DPH1 DPP10 DPY30 DPYD DPYSL2 DR1 DRC1 DRC5 DRG1 DUSP1 DUSP14 DYNC2H1 DYNLRB1 DYSF E4F1 ECT2 EEF1G EFHC2 EFNA1 EFNB1 EGFL6 EGFR EGR3 EHD4 EHMT1 EIF2B3 EIF3E EIF3I EIF3M EIF4A1 EIF4EBP2 ELK1 ELP4 EMC1 EMC7 ENDOV ENO1 ENO2 ENO3 EP300 EP400 EPG5 EPHA10 EPHA8 EPHB1 EPS8L3 ERBB2 ERBB3 ERBB4 ERBIN ERG28 ERN2 ESPL1 ESR1 ESR2 ESRRA ETV6 EVC EXOC2 EXOC3L1 EXOC6B EZH1 FAM107B FAM178B FAM187B FAM20B FAM221B FAM78A FANCA FANCM FANK1 FAXDC2 FBLIM1 FBXO32 FBXO40 FBXO41 FBXW7 FCHO1 FER1L5 FES FEZF2 FGFR1 FGFR2 FGFR3 FHDC1 FHOD1 FHOD3 FKBP10 FLNA FLNB FLNC FLVCR2 FMC1-LUC7L2 FMN1 FMNL1 FOXI1 FOXR1 FPR1 FPR2 FREM1 FRMPD1 FRS2 FRY FSCB FURIN FXR2 G3BP2 GAB1 GABRA4 GALNTL6 GAP43 GATA3 GDPD5 GEMIN5 GFI1B GGA1 GGN GLI1 GLS GNAI2 GNAI3 GNAQ GNG13 GNL3 GOLGB1 GOLIM4 GPR137 GPR153 GPR161 GPR162 GPR3 GPR83 GPR84 GPRC6A GPS2 GPT GRB7 GREM1 GRIN2D GRK3 GRK6 GRM1 GRWD1 GSN GSTM1 GSTM2 GSTM3 GSTM4 GSTM5 GTF2A1L GTF2H1 GTF3C3 GTSF1 GUCY1A1 GUCY1A2 GUCY1B1 GUK1 GUSB GYS2 HAGH HAMP HAP1 HAPLN3 HAS1 HAS2 HAUS2 HAUS8 HCAR1 HCN3 HDAC3 HDAC4 HDLBP HECTD1 HECW1 HERC1 HERC4 HMGXB3 HNF1A HNRNPA1 HNRNPC HNRNPUL2 HORMAD2 HOXA1 HOXA11 HOXA13 HOXA2 HOXA3 HPS5 HSD17B1 HSP90AB1 HSPA14 HSPBAP1 HSPD1 HSPG2 HTR3B HUWE1 HYAL1 HYAL4 HYCC2 HYI IBA57 ICAM3 IGF2BP3 IKZF3 IKZF4 IL1B IL1RAPL2 IL6R IMMP1L INAFM2 INHBE INO80 INSL6 IPO7 IQCB1 IQCF1 IQSEC1 IRAK3 IRAK4 IRF5 IRF8 ITCH ITGA9 ITGAL ITGAV ITGB1BP1 ITGBL1 ITM2B ITPR1 ITPR3 JAG2 JAK1 JAK2 JAK3 JMJD1C JMJD7 JUNB JUP KAT6B KCNC1 KCNC2 KCNC3 KCNG4 KCNH2 KCNIP3 KCNJ14 KCNMB3 KCTD17 KCTD2 KDELR1 KDELR2 KDM5B KDM6A KEAP1 KIAA0408 KIF13A KIF14 KIF1C KIFC2 KIT KLHL33 KMT2C KMT5A KNDC1 KNL1 KPNA5 KRAS KRI1 KRT2 KRT5 KRT6A KRT73 KRTAP4-11 KRTAP4-6 KTN1 L3MBTL2 LAMA1 LAMB1 LAMB4 LAMC3 LATS1 LCAT LCK LCP1 LDHA LDHB LDHC LDLR LHCGR LMF1 LMNTD2 LOXL4 LPCAT3 LPP LRBA LRP1 LRRC20 LRRC24 LRRC39 LRRC7 LRRFIP1 LRRIQ1 LRRTM2 LSAMP LSP1 LSR LTBP3 LTO1 LUC7L LUC7L2 LY6G6D LY6G6F LYST MAB21L2 MACF1 MACROH2A2 MAG MALSU1 MAN2A2 MAP1A MAP2K4 MAP3K1 MAP3K11 MAP3K2 MAP3K6 MAP3K8 MAP7D1 MAPK8 MAPK8IP3 MAPKBP1 MARF1 MASP2 MAST1 MBD5 MBD6 MC3R MCTP2 MDM4 MED1 MED13 MEF2C MEGF8 MEGF9 MEI1 MELTF MET MGA MGARP MGAT4C MICAL1 MICAL2 MIDN MIER3 MIMS1 MINK1 MIP MIS12 MKLN1 MLLT6 MORC1 MOV10 MOV10L1 MPDU1 MRAP2 MRE11 MRPL4 MRPL58 MSH6 MSLN MST1 MTA2 MTCL3 MTF1 MTF2 MTFR1L MTMR3 MTMR4 MTMR8 MTOR MTURN MUC16 MUC17 MUCL1 MXD4 MYB MYC MYCBP2 MYH1 MYH11 MYH13 MYH2 MYH4 MYH8 MYH9 MYL6B MYLK4 MYO18B MYO1A MYO5B MYRF NAA15 NALCN NANP NBN NCKAP1L NCOA1 NCOA2 NCOA3 NCOA6 NDUFS5 NEB NEDD1 NEDD8 NEFH NEFL NEK1 NEK2 NEURL4 NF1 NF2 NFIB NID2 NIF3L1 NIN NINL NIPBL NISCH NLE1 NLRP5 NLRP8 NME9 NODAL NOS3 NOTCH1 NPAT NPFFR1 NPR2 NR4A1 NRAS NRCAM NRG1 NRG2 NRK NSD3 NTM NTN1 NUBP2 NUDT5 NUP133 NUP153 NUP214 NUP98 NXPH4 OBSCN ODAPH OGT OIT3 OPCML OR4N2 OR4Q3 ORC4 OSBPL11 OSGEP OTOF OTOG OTOP3 P3H2 P4HA1 PA2G4 PAFAH1B1 PAGE1 PALD1 PALLD PANX2 PAQR7 PARD3 PARD6G PARP1 PARP3 PARVA PAX6 PBRM1 PCBP4 PCDH19 PCDHA2 PCDHA3 PCDHB10 PCDHB14 PCDHB16 PCDHB7 PCDHB8 PCDHGA1 PCDHGA2 PCED1B PCM1 PCMT1 PCNT PCNX3 PDCD11 PDE1B PDE4A PDGFRB PDIA4 PDK1 PDLIM7 PER1 PEX1 PFDN5 PGAP2 PGAP3 PHF20L1 PHF23 PHF5A PID1 PIGU PIGZ PIH1D1 PIK3C2B PIK3C2G PIK3CA PIK3CB PIK3CG PIK3R1 PIK3R4 PIK3R5 PIP4P1 PKD2 PKDREJ PKHD1 PKHD1L1 PKN3 PLA2G4B PLA2G7 PLAAT5 PLCB1 PLCB2 PLCB3 PLCG1 PLCZ1 PLD2 PLEKHA8 PLEKHB2 PLEKHH3 PLXNB2 PNPLA7 PNPLA8 PODXL POLD1 POLN POLQ POLR3A POU2F3 PPA1 PPARA PPIL3 PPIL6 PPM1E PPM1J PPM1L PPP1R16A PPP1R1A PPP2R1A PPP3CB PPP3CC PREX1 PRIM1 PRKAA2 PRKDC PRKG2 PRKRA PRP4K PRPS1 PRR12 PRR7 PRRC2A PRRG3 PRSS53 PSAP PSD2 PSKH1 PSTPIP2 PTCH1 PTCH2 PTEN PTGES3 PTGES3L PTGFR PTHLH PTN PTPN14 PTPN6 PTPRD PTPRF PTPRG PTPRJ PUM2 PURA PURB PUS7L PYGL R3HCC1L R3HDM2 RAB14 RAB1A RAB44 RAB5B RAB8A RAC1 RAD50 RAD51 RANBP3 RANGAP1 RAP1GAP RAP1GAP2 RAPH1 RARG RASA1 RASAL2 RASGEF1A RASGRF2 RASSF9 RB1 RBFOX3 RBM47 RCBTB2 RCN1 RCN3 RCOR3 RDH11 RECQL4 RELCH RERE RET RFX2 RGL1 RGS20 RGS22 RHOG RHOV RIF1 RIMS2 RMDN3 RNASEH2A RNF123 RNF167 RNF17 RNF213 RNF25 RNPS1 ROCK1 ROM1 ROR1 ROS1 RP1L1 RPL10 RPL22 RPL23A RPL27 RPL32 RPL41 RPS11 RRP9 RSU1 RTRAF RUNX1T1 RYR1 RYR3 SAP18 SAR1A SASS6 SBNO1 SBNO2 SCG5 SCN3A SCNN1B SCNN1G SCYL1 SDC1 SEC14L1 SEC16A SELENOI SEMA5B SENP2 SENP5 SENP6 SEPTIN1 SEPTIN4 SEPTIN9 SERGEF SERPINB1 SERPINE1 SET SETD1A SF3B1 SFI1 SGPL1 SGSH SH2D1A SH3BP1 SH3RF1 SHC4 SHE SHISA6 SHLD1 SHPRH SIDT2 SIK3 SIL1 SIPA1 SIRT1 SIX1 SIX4 SKA3 SLC12A4 SLC16A3 SLC22A10 SLC22A7 SLC22A9 SLC24A4 SLC25A16 SLC25A27 SLC25A32 SLC26A11 SLC29A3 SLC30A1 SLC34A1 SLC35G2 SLC37A4 SLC38A3 SLC38A4 SLC39A4 SLC44A1 SLC45A1 SLC49A4 SLC5A5 SLC67A2 SLC6A15 SLC6A17 SLC6A3 SLC6A7 SLC8A3 SLC9A2 SLC9A4 SLC9A5 SLC9A7 SLC9C1 SLMAP SMAD4 SMAD7 SMARCA4 SMARCA5 SMARCAL1 SMARCC2 SMC6 SMG1 SMG6 SMG7 SMOC1 SMPD2 SMPDL3A SMYD5 SNX4 SOCS3 SORBS3 SORL1 SOS1 SOS2 SP110 SPACA6 SPAG8 SPAG9 SPAM1 SPAST SPC24 SPEM2 SPEN SPIB SPIRE2 SPRED3 SPRR2B SPTAN1 SPTBN1 SPTBN5 SPTLC2 SPTY2D1 SRSF3 SSTR5 ST7 ST7L STAB1 STAG1 STAG2 STARD8 STARD9 STAT1 STAT4 STAT6 STIM1 STK11 STK36 STK4 STOM STRA8 STX1B SULF2 SUOX SUPT16H SUV39H1 SYBU SYCE2 SYNE1 SYNE2 SYNPO2L SYNRG SYTL1 SZT2 TACC2 TACC3 TADA2A TADA3 TAF1 TAF1C TAF3 TAF5L TAF6L TANC1 TANGO6 TANK TATDN2 TBATA TBC1D10B TCEA1 TCF12 TCF25 TCF3 TECTA TEF TEK TENM1 TENT2 TEP1 TESK1 TET1 TEX14 TG THBS3 THOC5 TIAM1 TIE1 TIMELESS TIMP1 TIMP2 TLN1 TLN2 TMED5 TMEM123 TMEM143 TMEM145 TMEM154 TMEM160 TMEM182 TMEM222 TMEM258 TMPRSS6 TNFRSF11A TNNC1 TNNI2 TNNT3 TNPO2 TOGARAM1 TONSL TOP1 TOX3 TP53 TP53INP2 TPD52 TPM2 TPM4 TRABD TRAF5 TRAK2 TRAP1 TRDMT1 TRIM11 TRIM17 TRIM37 TRIOBP TRIP10 TRMT6 TRMU TRPS1 TSC1 TSFM TSG101 TSPAN31 TSPAN33 TST TTBK2 TTC21A TTC28 TTC3 TTC38 TTLL5 TTN TUBG2 TUBGCP2 TUBGCP4 TUBGCP6 TWF1 TXN2 TYK2 TYSND1 UBE2G2 UBN2 UBR4 UBR5 UCHL3 ULK1 UNC5B UQCC3 URB2 USF2 USP28 USP31 USP32 USP34 USP36 USP48 USP54 USP9X UTP20 VAMP2 VAV1 VEPH1 VMP1 VPS13B VPS9D1 VSIR VTI1B WASF2 WASL WDR24 WDR48 WDR91 WDTC1 WNK1 WNK4 WNT2 WNT2B WRAP53 WRN WT1 WWTR1 XBP1 XDH XIRP1 XPO1 XRN1 YBEY YIPF2 YWHAZ ZBTB17 ZBTB3 ZC3H13 ZDHHC18 ZDHHC5 ZFHX4 ZFP64 ZFX ZFYVE26 ZFYVE28 ZHX3 ZMYND11 ZMYND15 ZNF143 ZNF25 ZNF277 ZNF280D ZNF282 ZNF318 ZNF350 ZNF385A ZNF398 ZNF425 ZNF432 ZNF511 ZNF527 ZNF558 ZNF569 ZNF614 ZNF638 ZNF639 ZNF668 ZNF674 ZNF709 ZNF746 ZNF768 ZNF786 ZNF799 ZNF875 ZP2 ZRSR2 ZSCAN29 ZW10
